Source: Rummagene, which extracts columns of genes from supplementary tables. Genes are given as human symbols even where the study used another organism, and not in the table's order.

Genes (6): CD34, CD63, ENPP3, KIT, MRGPRX2, PTPRC
Column: DataSheet1.docx-0-markers

Paper: PMC11683848
